Paper: PMC7772397
Gene lists read by software from the paper's tables and supplementary files (Rummagene). Names were converted to human gene symbols, whatever the organism studied; row order is not kept.

Column: Table_3.XLSX-Supplementary_Table_3-Unnamed_0
Caption: expressed mRNAs from GSE16134; the overlapping mRNAs between these two cohorts are shown in **Supplementary Table 3**  The detailed data of overlapping DE-mRNAs  Click here for additional data file
Genes (1095): A1BG A4GALT AAK1 ABCF1 ABCG8 ABHD14B ABHD2 ABL2 ABRACL ACAP2 ACER3 ACSBG1 ACVR1B ACVR2B ADAM9 ADCY9 ADD2 ADNP2 ADO ADORA2B AGGF1 AGO2 AGO4 AGTPBP1 AGTRAP AHCYL2 AHDC1 AJAP1 AKAP17A AKR7A2 AKT1 ALDH3B1 ALDH5A1 ALDH9A1 AMMECR1L AMOTL2 ANGEL1 ANGPTL7 ANKEF1 ANKRD33B ANXA4 APC APOLD1 AR ARF5 ARHGAP12 ARHGAP35 ARID3A ARID3B ARK2N ARL2BP ARL4C ARL5B ARPIN ARRB2 ASB3 ASCL2 ATCAY ATL2 ATM ATOH8 ATP1B3 ATP6V0E1 ATXN1 ATXN7L1 B3GALNT2 B4GALT1 B4GALT7 BACE2 BACH1 BAIAP3 BAK1 BAMBI BAZ2A BCL2 BCL2L11 BCL2L12 BCL2L13 BCL7A BDNF BECN1 BICD2 BLOC1S5 BLTP1 BMP8A BNIP2 BNIP3 BPTF BRAP BRI3BP BROX BRSK2 BTG2 BTK BTLA BTRC BUB3 C11orf24 C17orf58 C17orf75 C19orf47 C1D C1GALT1C1 C1QBP C20orf96 C2orf15 C6orf132 C8orf82 CALR CALU CAMSAP1 CAND1 CANX CAPRIN1 CAPZA1 CARD8 CASP2 CBX1 CBX3 CBX4 CCDC127 CCDC14 CCDC18 CCDC25 CCDC6 CCDC71L CCDC80 CCDC86 CCL5 CCN1 CCND1 CCND2 CD226 CD34 CD38 CD3G CDC123 CDC23 CDC27 CDC5L CDCP1 CDK14 CDK2AP2 CDKN1A CDKN1B CDT1 CDV3 CDYL CELF1 CEMIP2 CENPN CEP162 CEP20 CEP76 CERS2 CERS4 CERT1 CFAP418 CHAC1 CHD3 CHERP CHML CHP1 CHPF2 CHST12 CHST4 CIAPIN1 CIITA CITED4 CKAP2L CLCN5 CLCN7 CLDN12 CLDN4 CLEC5A CLOCK CLPX CLSPN CLSTN2 CLTC CNKSR3 COA4 COIL COL1A2 COL4A1 COL4A2 COLEC12 COPZ1 CORO1C COTL1 COX17 COX18 COX20 COX6B1 COXFA4 CPA4 CPEB2 CPLANE2 CPLX1 CPM CPNE2 CPNE5 CRADD CRCP CREB5 CREBRF CRISPLD2 CRK CRKL CRTC2 CRTC3 CSNK1E CSNK2A1 CTC1 CTNNBIP1 CTSV CYP1B1 CYP20A1 CYRIA DCAF17 DCPS DDX11 DDX19A DDX19B DEAF1 DEFB105B DENND6A DENND6B DERL2 DGKH DHX33 DHX40 DIMT1 DIP2A DIPK1A DLL4 DLST DLX5 DMAC2L DNAJC10 DNAJC28 DNAJC30 DNAL1 DNTTIP2 DOCK4 DOCK7 DPM2 DPY19L1 DRAXIN DSTYK DUSP19 DUSP9 DYRK2 E2F2 ECE1 EEIG1 EFNA3 EGFR EHD1 EHD2 EIF1 EIF1AD EIF1AX EIF2B1 EIF4E ELAPOR2 ELAVL2 ELAVL3 ELF3 ELK3 ELMO2 EMID1 EMX1 ENO1 ENTPD1 ENTPD4 ENTPD5 EP300 EPB41 EPB41L4B EPHA7 ERBB2 ERBB3 ERMP1 ERN1 ESCO2 ESF1 ESPL1 ESR2 ESRRA ESYT1 ETNK2 ETV6 EXOC8 EXT1 F2RL2 FAHD1 FAM107B FASTK FBLN1 FBLN2 FBXL16 FBXL18 FBXO36 FBXO40 FCHSD2 FEM1A FGD4 FGFRL1 FHL2 FKBP1A FKBP5 FMNL3 FOXK1 FOXN3 FOXP1 FOXP3 FRK FXYD1 FZD4 GABRA2 GABRR2 GALNT10 GALNT11 GALNT14 GANAB GARIN1A GATA2 GATAD2A GATAD2B GEM GGCT GGCX GIGYF1 GIT2 GK5 GLCCI1 GLG1 GLIS2 GLO1 GNAL GNG4 GNS GOLGA1 GOLGA8A GOLM2 GPATCH11 GPRC5A GRAMD1B GRHL1 GRINA GRK2 GRPEL2 GRWD1 GSK3B GSKIP GSR GSTM5 GSTO1 GTF3C6 GTPBP2 GUCY1A2 GUF1 HACD4 HAUS3 HAX1 HDAC1 HDAC4 HDLBP HECTD1 HHIPL1 HIC2 HID1 HIF1A HINT1 HIP1 HIRIP3 HIVEP3 HJURP HK2 HMGA2 HMGCS1 HMGXB4 HMOX1 HMX1 HNRNPAB HNRNPD HOOK3 HOXA1 HOXA3 HOXB5 HOXC4 HOXD12 HOXD13 HRH2 HRH4 HSD17B1 HSD17B12 HSP90AA1 HSPA4 HSPB6 HSPB8 HYCC2 HYPK IER3IP1 IER5 IFFO2 IGF1R IGFBP3 ILF3 IMMP2L INPP5A INPPL1 INSIG2 INTS3 IPO5 IPPK IQSEC2 IQSEC3 IRAG1 IREB2 IRF4 ISCU ISG20L2 ISL2 ISY1 ITGA11 ITGA5 ITM2C JAK2 JMJD1C JUNB KCMF1 KCNJ10 KCNK1 KCNK10 KCNN3 KCTD15 KCTD6 KEAP1 KHDRBS1 KIAA0232 KIAA1549 KIAA1671 KIAA1958 KIF3B KLF11 KLF12 KLF13 KLF2 KLF5 KLHDC3 KLHL20 KLHL21 KLHL23 KLHL26 KMT2A KPNA2 KRAS KRT10 KRT7 LAMB1 LDHA LDHB LENG8 LETMD1 LIF LILRA2 LIMK1 LIN28B LIN54 LIN7C LIPH LIX1L LMNB1 LPP LRCH3 LRRC42 LRRC58 LRRC8B LSM14A LSM2 LUC7L2 LY6K LYPLA1 M6PR MACF1 MAF MAGI3 MAMLD1 MAOB MAP3K1 MAP4 MAP4K4 MAPK1 MAPK14 MAPK8 MAPKAPK5 MARVELD1 MASP1 MATCAP1 MATCAP2 MAX MC2R MCL1 MCUR1 MDM4 MED13 MED17 MED4 MEF2D MEGF9 MEN1 MEPCE METTL14 METTL23 MFSD6 MGRN1 MIB1 MICB MIDN MIER3 MIMS1 MINK1 MKKS MKNK2 MMAB MMP11 MMP16 MMP2 MMP7 MMP9 MNT MOB3A MOCS3 MON1B MORC2 MORC3 MOSPD3 MPLKIP MPP2 MPZL3 MRPL50 MRPS10 MRPS14 MRRF MSH3 MSI2 MSMO1 MT-ND6 MTCL3 MTDH MTHFD1 MTHFD2 MTMR12 MTNAP1 MTOR MTPAP MTUS1 MYC MYH14 MYH9 MYO10 NACA NAIF1 NANP NARF NBL1 NBPF10 NCAM1 NCAPG2 NCBP3 NCEH1 NCKIPSD NDEL1 NDRG2 NDUFA3 NDUFAF3 NDUFB11 NDUFB6 NECAB3 NETO1 NEURL4 NFAT5 NFATC3 NFIB NFIC NFIX NHERF1 NIF3L1 NIN NIPBL NKAP NKAPD1 NKTR NOL10 NOP16 NOTCH1 NPM1 NPTN NPTXR NR1D2 NR2F6 NR4A3 NRGN NTN1 NTRK2 NTRK3 NUCB1 NUFIP2 NUP37 NUP50 NUP98 NXPH3 NXT2 NYX OCIAD2 OGT OLFML2A OLR1 ORMDL3 OSBPL9 OSMR OSTM1 OTUB2 OTUD5 OXA1L PABPN1 PADI1 PAIP2 PAM PANK1 PANX1 PAPPA PAQR5 PARD6B PARVB PATZ1 PC PCCB PCGF3 PCSK9 PCTP PDGFA PDGFRA PDHA1 PDK1 PDPK1 PEAK1 PEX26 PFDN2 PFKFB2 PGK1 PHACTR4 PHAX PHLDA1 PHLDA3 PHLPP1 PIGP PIGR PIGW PIK3C2B PIK3CG PIM1 PIP4K2C PITPNC1 PKM PLA2G4F PLAAT3 PLAGL2 PLCE1 PLCXD1 PLEC PLEKHG5 PLEKHM1 PLEKHM2 PLK1 PLS3 PLXDC1 PLXNA2 PLXNB1 PLXND1 PNPLA3 PODXL POFUT2 POGZ POLA2 POLE3 POLL POLR2D POLR3F POM121C POPDC1 POU2AF1 POU2F1 PPARD PPIL6 PPM1K PPP1R15A PPP1R18 PRC1 PRDM1 PREPL PRKX PRORP PRPF38A PRPS1 PRR14L PSAP PSMB2 PSMD11 PTBP1 PTBP2 PTBP3 PTCD2 PTEN PTGES2 PTGS1 PTK7 PTPN1 PTPN14 PTPRD PUM1 PUM2 PYCR1 PYROXD1 QKI R3HDM2 RAB11FIP4 RAB21 RAB31 RAB3IP RAB8B RAC1 RALBP1 RALY RAP2C RARA RASGRP3 RASSF2 RAX RBAK RBMS2 RBPJL RCC2 RDH10 RDH13 REEP4 REPIN1 RESF1 REXO1 RGL2 RGP1 RGS5 RHOC RIMOC1 RNF11 RNF149 RNF152 RNF217 RORA RPL10A RPL12 RPL22 RPL23A RPL24 RPL27A RPL3 RPL35A RPL9 RPP25 RPRD2 RPS24 RREB1 RRP1B RSL1D1 RSRC1 RTN2 RUNX1T1 RUNX2 RUSF1 S100A6 SACK1B SATB2 SBF1 SBNO1 SCARB2 SCARF1 SCD5 SCIN SCN1B SCP2 SCRG1 SDHAF1 SDHD SDR9C7 SEC14L3 SEC62 SEH1L SEMA4B SERBP1 SERP1 SERTAD2 SERTM1 SETD5 SF3B3 SFN SFPQ SFRP4 SFT2D2 SFXN2 SGPL1 SGPP2 SGSM2 SH3BGRL SH3BP5L SH3GL1 SH3PXD2A SH3TC2 SHC1 SHISAL1 SHMT1 SHMT2 SHOC2 SHROOM3 SIAE SIGLEC9 SIN3A SIPA1L3 SIRAL2 SIRT7 SIX1 SKIDA1 SKIL SLC16A1 SLC1A5 SLC27A1 SLC27A4 SLC29A1 SLC30A1 SLC30A4 SLC35F6 SLC46A3 SLC7A1 SLC7A5 SLC7A6 SLCO3A1 SLFN11 SMAD2 SMAD3 SMARCB1 SMARCD1 SMC1A SMC2 SMCR8 SMU1 SMUG1 SMYD5 SNRNP35 SNRPD1 SNW1 SNX19 SNX2 SOS2 SOX17 SP140L SPPL2A SPRTN SPRYD4 SREBF1 SRGAP2 SRPK1 SRRD SRRT SSBP2 SSX2B STAC STARD8 STAT2 STAT3 STAT4 STAT5A STK17B STK3 STK35 STK38 STMN1 STOX2 STS SUMO1 SUPT16H SURF4 SUSD1 SUSD6 SVOP SZRD1 TACC2 TAF12 TAF1D TAOK1 TAPBP TBC1D1 TBC1D13 TBC1D8 TBCCD1 TBL2 TBXA2R TCF7L1 TDG TEF TERF1 TESMIN TET3 TEX261 TFCP2 TFDP2 TG TGFB2 TGFBR1 THBS1 THSD7A TIAL1 TIAM1 TIFA TIMM10B TIMM8A TK1 TLCD2 TLN1 TLR5 TMBIM4 TMEM106B TMEM151A TMEM184C TMEM200C TMEM201 TMEM214 TMEM216 TMEM33 TMEM59 TMEM63C TMEM67 TMEM69 TMOD2 TMOD3 TMPPE TMPRSS12 TMTC1 TMX3 TNFRSF10B TNFRSF10D TNFRSF13C TNFSF13B TNPO1 TOR1AIP2 TOR4A TP53I11 TP53INP1 TPM1 TPP1 TPR TRA2B TRAM1 TRAPPC2 TRAPPC2B TREM1 TRIM17 TRIM21 TRIM23 TRIM45 TRIM71 TRIM72 TRMO TRMT9B TRPM6 TRPS1 TSNARE1 TSPAN3 TTC39B TTC39C TTC9C TUBA1A TUBB2A TVP23C TYRO3 UBAP1 UBE2N UBE2Z UBQLN1 UBXN2B UGGT1 ULBP3 ULK2 UNC5B UNG UNK UQCC6 USP12 USP48 USP53 VAC14 VAMP3 VAMP4 VASP VAV3 VCAM1 VCF1 VDAC2 VEGFA VEZT VGLL4 VPS26C VPS37A VPS37C VPS72 WBP1L WDR37 WDR5B WDR82 WHAMM WIPF1 WNK3 WNT4 WNT9B XBP1 XKR7 XPA XPO1 XPOT XRCC6 XRRA1 YAP1 YES1 YKT6 YME1L1 YOD1 YPEL2 YRDC YWHAG YWHAZ YY1 ZBTB10 ZBTB20 ZBTB34 ZBTB38 ZBTB4 ZBTB46 ZBTB7A ZC3H8 ZCCHC3 ZCCHC4 ZDHHC23 ZDHHC9 ZEB1 ZEB2 ZFAND1 ZFHX3 ZFP62 ZFPM2 ZFYVE27 ZMAT3 ZMPSTE24 ZMYND19 ZNF124 ZNF134 ZNF256 ZNF264 ZNF268 ZNF292 ZNF347 ZNF354B ZNF383 ZNF391 ZNF398 ZNF444 ZNF467 ZNF516 ZNF573 ZNF618 ZNF621 ZNF639 ZNF646 ZNF669 ZNF689 ZNF703 ZNF749 ZNF787 ZNF793 ZNF805 ZNF85 ZNF850 ZNF853 ZNRF3 ZSCAN16 ZSCAN29

Column: Table_2.XLSX-SupplementaryTable_2-ceRNAid; Table_2.XLSX-SupplementaryTable_2-ceRNAname
Caption: (Figure 5A). The detailed data of all 81 ceRNA network components are shown in **Supplementary Table 2**  The detailed data of all ceRNA network components  Click here for additional data file
Genes (32): AGO4 ARHGAP12 B4GALT1 BTG2 BZW1 CORO1C DUSP3 E2F3 GRB2 GTPBP2 HDGF MCFD2 MNT NAA25 NIBAN2 NOTCH2 PAM PLPP3 PNISR PTEN QKI RAB15 RAP2C SEMA4C TMEM106B TPM1 TRPC4AP UBR3 YOD1 YWHAG ZBTB33 ZEB2
